Paper: PMC6469484
Gene lists read by software from the paper's tables and supplementary files (Rummagene). Names were converted to human gene symbols, whatever the organism studied; row order is not kept.

Column: copd-14-835.nxml--Soluble_protein_markers
Caption: for IL6, IL8, IL13, sRAGE, and TNFα; moderate for IL5; and fair for IL1β (**Table 3**)  Intraclass correlation coefficient (ICC) assessment resultsIL1βIL5IL6IL8IL10IL13IL33sRAGETNFαVEGF
Genes (8): AGER, CXCL8, IL6, IL5, IL10, IL13, VEGFA, IL33
